Source: Rummagene, which extracts columns of genes from supplementary tables. Genes are given as human symbols even where the study used another organism, and not in the table's order.

Genes (74): AKT1 ARG1 B2M BATF3 BCL2 CCL5 CCND1 CD27 CD274 CD276 CD3E CD4 CD40 CD40LG CD44 CD47 CD68 CD74 CD86 CD8A CMKLR1 CSF1R CTLA4 CTNNB1 CXCL10 CXCL9 CXCR6 DKK2 EPCAM FAS FOXP3 GZMB HAVCR2 HIF1A HLA-E ICAM1 ICOSLG IDO1 IFNAR1 IFNG IFNGR1 IL12B IL15 IL6 ITGAM ITGAV ITGAX ITGB2 ITGB8 LAG3 LY6E MKI67 MS4A1 NKG7 OAZ1 PDCD1 PDCD1LG2 PECAM1 POLR2A PSMB10 PTEN PTPRC RAB7A SDHA STAT1 STAT2 STAT3 TBX21 TIGIT TNF TNFRSF9 UBB VEGFA VSIR
Column: DataSheet_1.xlsx-Probe_Groups-Target_name_display_name; DataSheet_1.xlsx-grouped_by_function_SDHA_NORM-Unnamed_2; DataSheet_1.xlsx-grouped_by_function_SDHA_NORM-Unnamed_39
Caption: Click here for additional data file

Paper: PMC10724020
